Gene lists read by software from the paper's tables and supplementary files (Rummagene). Names were converted to human gene symbols, whatever the organism studied; row order is not kept.

Genes (17): ANAPC10, ATRX, CDC23, CDC27, EPN3, EXO1, HFM1, MLH1, MND1, MSH2, MSH4, MSH5, MSH6, MUS81, PMS1, RAD51, TOP2A
Column: 12915_2022_1249_MOESM1_ESM.xlsx-Table_S16-Table_S16
Caption: We sequenced the M. honghuensis genome with a PacBio RSII, yielding ~**1**  Additional file 1: Table S1. Statistics of the Pacbio sequencing and assembly of the Myxobolus honghuensis genome. Table S2. Length distribution of the Pacbio subreads. Table S3. Estimated genome characteristics. Table S4. Clean reads mapping result. Table S5. Details of the gene prediction results. Table S6. Integration annotation file of Myxobolus honghuensis genes. Table S7. Composition of repetitive sequences in the Myxobolus honghuensis genome. Table S8. Syntenic analysis of Myxobolus honghuensis and 6 other cnidarian genomes. Table S9. Presence and absence of nuclear-encoded proteins that are targeted to mitochondria in the Myxobolus honghuensis proteome. Table S10. Summary of orthologous and paralogous gene families in Myxobolus honghuensis and 15 other sequenced cnidarian genomes. Table S11. Annotation of the unique genes in Myxobolus honghuensis genome. Table S12. Distribution of expanded and contracted gene families among the 16 cnidarian genomes. Table S13. Annotation of the expanded gene families in Myxobolus honghuensis genome. Table S14. Annotation of the contracted gene families in Myxobolus honghuensis genome. Table S15. Positively selected genes identified in Myxobolus honghuensis genome. Table S16. Presence and absence of 20 meiosis-related genes in the genome and transcriptome of Myxobolus honghuensis. Table S17. KEGG pathway enrichment analysis of unique genes. Table S18. KEGG pathway enrichment analysis of expanded and contracted genes. Table S19. Presence and absence of ANTP class Homeobox genes in M. honghuensis and other free-living cnidarians. Table S20. Details of sampling and sequencing. Table S21. Results for mapping Illumina genome sequences to the common carp genome (NCBI: GCF_000951615.1) using SOAP. Table S22. Statistics of the bacterial genome assembly. Table S23. Information of the species used in comparative genomics

Paper: PMC8855578
